Source: Rummagene, which extracts columns of genes from supplementary tables. Genes are given as human symbols even where the study used another organism, and not in the table's order.

Genes (24): PDZD7, TRIOBP, GJB2, CDH23, FGFR3, CIB2, BSND, CLDN14, TMC1, SIX1, MYO7A, CEACAM16, CABP2, MPZL2, LHFPL5, USH1G, OTOF, USH2A, TMPRSS3, PTPRQ, P2RX2, OTOG, MYO15A, KARS1
Column: fgene-15-1409306.nxml-TABLE_1-Gene; fgene-15-1409306.nxml-TABLE_2-Gene

Genes (15): OTOG, CEACAM16, LHFPL5, TRIOBP, MYO7A, OTOF, TMC1, CABP2, MYO15A, PDZD7, TMPRSS3, CLDN14, P2RX2, GJB2, PTPRQ
Column: fgene-15-1409306.nxml-TABLE_1-OMIM

Paper: PMC11532063
